Gene lists read by software from the paper's tables and supplementary files (Rummagene). Names were converted to human gene symbols, whatever the organism studied; row order is not kept.

Genes (12): NLRP3, PTPRC, LIPG, GDF15, MPO, CD300A, CASP3, FAP, CCL4L1, HSPA1A, LGALS3, MAPK8
Column: 41392_2025_Article_2220.nxml-Table_1-Targets

Paper: PMC12098830
